Gene lists read by software from the paper's tables and supplementary files (Rummagene). Names were converted to human gene symbols, whatever the organism studied; row order is not kept.

Genes (8): CCL5, CD4, CXCR4, FOXO1, KAT2B, PPP1R10, SAMHD1, SIRT1
Column: fimmu-13-1091543.nxml--Target_s
Caption: found to directly target the CCR5 gene by binding to its 3′ UTR ( **Table 3**)  miRNAs in other diseases regulating the genes associated with HIV-1 infectionGeneICAM 1TRIM11TRIM22TRIM28CCR5MeCP2TRAF6IRF7RSAD2ISG15TLR3SETDB1Rab27a

Genes (10): CCR5, IRF7, ISG15, RSAD2, SETDB1, TLR3, TRAF6, TRIM11, TRIM22, TRIM28
Column: fimmu-13-1091543.nxml--Reference

Paper: PMC9849909
